Source: Rummagene, which extracts columns of genes from supplementary tables. Genes are given as human symbols even where the study used another organism, and not in the table's order.

Genes (1492): RPS4X, STAU1, GOT2, LASP1, MRPL1, RAB21, STRN3, VCL, TBL1X, HNRNPA3, DDT, PCNA, ACOT13, ALDH1A2, ARMCX3, BRD2, PPM1B, ASMTL, DHFR, ALDH1B1, PPP1CC, PSMD14, DPYSL2, RAB10, ARF3, PSPH, ACOT7, QARS1, RPS11, RPL7, VARS1, LCP1, PLIN3, PTPRJ, DCTN2, IKBIP, MYH10, RCC2, LRRFIP1, ANXA5, TOR1AIP2, ARL3, CREB1, EPB41L2, ECI1, PLS3, PHF6, SF3B1, DHX30, EIF3H, CALR, RPL36, EIF2S2, PLXNB2, TUBA1B, RPL32, RPRD1B, CSTB, ASNS, SEPTIN2, NHLRC2, EIF2A, CDC37, RPN1, STUB1, GBE1, PLOD2, DNAJA2, UFC1, RBM12B, SNRPF, PTCD3, PCCA, CYCS, RABEP1, TECR, TTLL12, CHAMP1, SCD, PLCB3, NDUFAF2, RARS1, ABCE1, LYPLA2, MAPK1, CASD1, MKI67, FASN, RPS21, DARS1, EIF2S3, SNRNP70, U2AF2, RPL35, CS, SARS1, PSMB5, KRT9, SPAG9, RPS18, LAMC1, SLK, FH, YWHAQ, IRF2BP2, PCK2, NUDC, PTPN11, DTNBP1, ARIH1, DRG1, HNRNPR, PSMD8, MYCBP, DDI2, CANX, DDX21, PACSIN2, MMS19, MCM5, RPL38, WNK1, BABAM1, MCTS1, BUB3, COX4I1, RPL22, EIF3B, ATP6V1A, ANXA6, MSN, DDAH1, HOOK1, NUMA1, PAIP1, SP140L, SRA1, UBE2T, YWHAB, SF3A3, GRSF1, NUP43, GLUL, IDH1, SCP2, SETD7, GOLGA3, SRP14, RPLP1, AHSG, HIBCH, SEC16A, PES1, RPL23A, RBM26, MTHFD1, SLC25A3, PSMA1, C1QBP, HNRNPH3, PTPRF, RNF114, TBCA, COPB2, CADM1, PGAM5, COPZ1, THOC7, NUCB1, ARCN1, LAMP2, PUM1, DPYSL5, PRPF40A, VPS28, NUP62, UBE2N, EPS15L1, SLC16A1, YWHAG, SHTN1, ENO1, HACD3, SRP9, UGGT1, RANBP3, GGA1, RPL23, NUFIP2, RPS24, RNH1, PSMC2, PGK1, NAA50, CCT8, UBAP2, UBQLN1, CCDC85C, NPC2, RBM4, FERMT2, ELAVL2, ATG3, EMC8, MRPS28, SF3B2, SEPTIN7, MOB1B, TIPRL, SNW1, ANP32A, FOXK2, TAGLN2, AHCY, RPS16, KARS1, YTHDF2, ZC3H14, PCBD1, MCM2, EEF1D, RING1, TSNAX, EDF1, GRN, LSM4, ACAT1, MARCKS, HSPB1, DSG3, XRN2, SLIT1, RBM14, ESD, PRKCSH, PPT1, DNAJC7, SFXN1, RBFOX3, TCP1, GRM1, FDX1, RRBP1, HNRNPK, CTH, FABP5, ATP1B3, SON, CYC1, RPL10A, ARL8A, SAMD4B, TPD52L2, AARS1, NEFM, PDHA1, XPO1, FLOT1, NT5DC2, GOPC, DNMT1, RPS15A, RUFY1, LIPA, RPL18A, XRCC6, RPL30, PEPD, DLAT, MAZ, MAT2B, IWS1, SDF2L1, PSMA2, EEF2, FOXP1, APEX1, S100A11, UACA, RCC1, PEBP1, DDX18, ACBD3, TP53, DLG3, LARP4B, GNL3, MAP4, PRDX4, DARS2, CCT2, PSMB4, PPP2R1A, SNRPE, DCTN1, ZRANB2, RPS29, RPL3, SEC62, RPL26, GSR, MTAP, CAPNS1, ENAH, PDE12, SNX6, NME2, TFAP4, TARBP1, SNRPA, GSTP1, TOMM40, RPL19, IFT74, RHOA, RTN4, BOD1L1, NPM1, PEF1, AP1G2, SYCP1, SQSTM1, KRT2, AIFM1, TMED10, PFDN2, PAFAH1B3, GPS1, RRM1, MRPL58, GNAI2, CAPZB, PEX19, HSPA14, PREP, RANBP6, LUC7L3, CARM1, TP53BP1, RPL21, UQCRC1, PSMD7, SAFB, EIF4A1, ALYREF, ACSL4, FUBP3, MDH1, BRAP, CAND1, LAMP1, ATXN2, PPA2, AKAP8L, LRPPRC, KIF11, RPS27, QPRT, TXLNG, MTHFD1L, PCMT1, IPO9, CBR1, DYNC1LI1, CD276, UPF1, EMD, CLTA, SETD2, PPP1R8, EIF3A, ZNF326, SULT1A4, TMPO, AIMP1, PTGES2, UBA1, BRD4, ACLY, HUWE1, PHPT1, RPL8, ZC3H18, CYB5R3, MRE11, NUP98, ZPR1, UBE2D3, GOLIM4, RUVBL1, ELOB, FAM120A, ANXA11, DCTPP1, PRDX1, TRAFD1, PITRM1, ACSL3, ACADM, SH3GLB1, NDUFA5, TNPO1, TAB1, PSMD3, RNF20, TBCB, FLNA, NASP, TIMM44, DDX19B, SRRM1, HTATSF1, ABI1, MYG1, ATP1A1, SRP72, PHGDH, ARPC4, ACAA2, LIMA1, PRRC2B, ENPP4, DYNC1LI2, SLIRP, FKBP4, CKAP4, GGH, DNAJC8, YBX1, VDAC3, MPST, ACTN1, HSPA1B, SSB, HSPA5, DRAP1, SRP68, OCIAD1, HNRNPH2, RPL6, RPS27A, SPTBN1, VPS4A, TRA2B, PDLIM5, CIAO2B, SHMT2, GPHN, RBBP7, PARK7, SUGP2, EEF1A1, GTF3C4, PAFAH1B1, WARS1, PPP4C, RAB11A, POTEE, HSPA4, EIF3I, PYGL, PFN1, EIF4G1, TPI1, RTN3, ACTR3, MDC1, TSLIG2, GM2A, PABPC4, SEPTIN8, HYOU1, CLN5, RTRAF, CELF1, PPIF, TTC1, PSMD6, HNRNPL, CSDE1, PSAT1, ECI2, PRRC2C, PCNP, DYNC1I2, PPP5C, IDH2, VDAC1, CLUH, FTH1, COA7, RBMX, CSTF2, DTYMK, CCDC97, VDAC2, ALG2, EEF1G, HCCS, ALDH18A1, MRPS27, RPEL1, PSMC5, SPART, RPL35A, LPCAT4, TARS1, MYBBP1A, TUBB6, MTX1, YTHDC1, RANBP1, SLC30A7, SRSF2, EXOC6B, SRSF11, LACTB2, RCN2, COASY, U2AF1, IPO7, TCOF1, NRAS, STRBP, CRKL, THOC3, SEC13, STIM1, CLINT1, BLMH, ETFA, SRSF3, TSPO, ERH, GSPT1, PPP2CA, CDHR2, PLD3, GNB1, PDXP, RPL13, SEC31A, LUC7L2, CSRP2, HNRNPM, CENPF, THOP1, EPB41L3, ACAT2, RPS19, HADHB, DAG1, CAP1, NAP1L1, CTSB, H2AZ2, TSC22D2, GBA1, THRAP3, RPL31, PYCR2, RANGAP1, NSF, LIMD1, TOMM34, DDX5, PXN, ADH5, SSU72, SLC3A2, RPS3A, SPEN, OTUB1, STRAP, EEA1, XRCC5, CSNK2B, KPNA4, PALLD, CRNKL1, RPL36A, DYNC1H1, PSMB7, DAZAP1, NSFL1C, CNN3, MCM4, PGM1, SAP130, GMPS, PGAM1, NUP153, RNF13, ZC3H15, LTA4H, NUP37, SPTAN1, COPA, EIF4H, CD2AP, TPP1, HDDC2, CHCHD6, MPI, G3BP2, APOA1, PA2G4, TXN, RANBP2, PROSER2, RPL14, ADSS2, HMGB3, AP2B1, GART, ANXA2, CTBP2, SDF4, TTC4, STAG2, MAP1B, PRDX3, ARF4, PCBP1, DNAJB1, RPS9, RPL4, UBXN7, SF1, EEF1B2, SEC23A, MATR3, TPT1, PRRC2A, TMEM205, RPL15, IQSEC1, USO1, SRM, SRSF7, CHORDC1, LGMN, TMED9, DDX3X, HK1, NDUFA10, RPS20, WDR1, ACP1, ACIN1, KRT10, CLPB, NOTCH1, GOLGA2, STIP1, TJP1, NLRP6, SMU1, RPLP0, LSM8, CCT6B, CYB5B, PRMT3, ACTL6A, COX8A, RPRD2, CAPN5, NUP54, VHL, FHL1, GCC2, VBP1, ACO2, ARPC1B, NUDT9, CR1L, REPS1, MUC5B, SEPTIN9, AGFG1, HDGFL2, PGD, PTBP1, KPNA2, PPID, CFAP251, WBP2, GOLGA4, NUP93, HDAC2, HNRNPAB, AHSA1, EIF5B, CCDC3, RPA1, CRYZL1, U2SURP, ZNF207, ACTB, HAT1, RAD23A, TES, AIP, ACACA, LAP3, GIGYF2, PNPT1, GLO1, CREG1, UBE2M, CDK1, ANXA1, BDH2, YRDC, G3BP1, TOX4, FNDC3A, PRPS2, HMGB1, IRS4, URI1, VPS4B, FXR1, ATXN10, SMARCE1, DIAPH2, DDX46, SNRPC, MRPL11, IPO5, STAM, USP19, RANBP9, PVR, LRRC59, SNRPG, PALM2AKAP2, PELO, TUBA1C, HNRNPH1, TUBB, CRLF3, TRIP6, GAA, SYNCRIP, IMPDH1, LMNB1, WDR77, CCDC6, RBM8A, PSMA8, CPNE1, EDC4, GALK1, LSM14A, ETF1, SLC25A5, KIAA1671, CTTN, RPL24, GLB1, SAFB2, WNK2, PDHB, SFPQ, NUDT5, CTNNA1, PNN, FUBP1, TRAP1, AKR1B1, BCAS2, RNPEP, AK4, IKBKG, MARS1, EIF1AX, H2BC21, RBM17, GLA, RPS12, SERPINE2, UBE2L3, MANF, ERP44, CTBP1, NEK9, TBCE, ELAVL1, IDH3A, FLNB, ATP5F1B, NPEPPS, CLPP, IRGQ, HINT1, SRI, PDIA4, NPM3, ZNF703, CYP51A1, GATAD2B, ENOX1, CAPRIN1, HMBS, PEAK1, SNX2, CUL1, TRIP11, AHNAK, PDZD11, TWF2, HNRNPD, NUCLEOLIN, CAAP1, DNAAF5, AGK, PSPC1, DUT, CSTF2T, KHSRP, ILF3, MCCC1, AKAP12, FUCA1, NAP1L4, HADH, CDK4, P3H1, TTC38, RAN, COPB1, SDHA, SND1, RPL11, PTGFRN, LMNB2, PDLIM1, SUPT5H, NDRG1, AASDHPPT, STK26, BCKDHA, PML, ZC3H11A, HADHA, JPT2, GTPBP4, FKBP1A, H2BC18, AK2, MCMBP, OLA1, CCDC50, RPS28, SLC25A6, DDX42, CORO1C, IMMT, NDUFAB1, KRT8, GORASP2, ABHD14B, TIMCC, XIAP, GPATCH8, SARNP, FKBP3, BAG2, PSMC3, PPP1R12A, DDB1, COPG1, PACSIN3, PPIL4, HNRNPC, TBR1, NSUN2, RPA3, PSMB6, SGSH, CPOX, ALB, PSMD1, DLD, DDX39B, LBR, PABPC1, PRKDC, LAMTOR5, TMOD3, BAG6, YWHAE, RBM3, SNRNP200, PABPN1, EIF3CL, RAB1B, PHACTR4, RPL27A, SEPTIN11, EEF1E1, PSMA6, H2AC20, UBQLN2, BLVRB, PFDN5, GARS1, HCFC1, STT3A, SNRPD1, SET, PRPF8, RPS17, ERC1, VPS29, VPS35, P4HB, GIPC1, PSMA5, HSP90AB1, MCM7, YTHDF3, EIF1AD, POLR2G, KLC1, CHERP, EIF4E, PFKL, GANAB, RAD23B, CEP170, HDLBP, TMF1, TLE3, MYH9, DHCR7, RPS5, COXFA4, YBX3, COX5A, RPL37, CNPY2, PDIA6, FARSA, TRIM28, GTF3C1, PARP1, DHX9, CYB5A, HECTD1, RPA2, ZC3H4, CHMP4B, FSIP2, HBS1L, NPLOC4, SF3B4, ARPC2, TCERG1, KIF5B, FUCA2, RUVBL2, AHCYL1, HMGCS1, RBBP4, HMGB2, GRB2, SMC2, G6PD, CRYZ, STOML2, VTA1, FAH, RAC1, ALDH9A1, GDI2, CNOT12, LMNA, MAP3K8, LSM12, EWSR1, ABCF1, PUF60, HNRNPDL, RPL34, RBM39, CLTC, PRMT1, PRKAR2A, IGF2BP3, UBE2C, UBA6, MRPS23, ITGB1, RPS13, PPM1G, PRDX6, FBL, ADRM1, VASP, RNASET2, MAD1L1, GOLGB1, TSN, PPM1F, HDDC3, OPA1, RPL28, SMARCC2, PSMA3, RPL18, WDR33, CCDC124, RAVER1, CHTOP, GRPEL1, DKC1, PTRH2, RPL17, RPS26, SGTA, SASS6, GNB2, YLPM1, ST13, SF3A1, TACC3, NME1, TMEM33, CHCHD3, SAR1B, HMOX2, APPL1, IFT27, FSCN1, CNBP, ARHGDIA, ANP32B, EFTUD2, EIF3L, PSMB1, LIN7C, PSME3, UCHL3, STRN4, UBE2Z, COPS8, PPIH, TUBB4B, NUTF2, LARP4, RPS6KA3, SF3A2, TOMM70, ATP5F1C, MAPRE1, FAM50A, TTN, LRPAP1, MRPL12, NONO, AFDN, DCP1A, PGP, EXOSC4, HNRNPA1, RPS23, EIF3D, BCAP31, VCP, UCK2, RACK1, SNX5, RBM25, PCBP2, COPS2, PSMD4, BRD8, TM9SF2, SEC24C, CCAR2, GTF2I, RPL27, IGF2BP1, PGM3, CAT, COPS3, FUS, MCM3, SMARCC1, RBM33, PRMT5, EIF3G, HPRT1, CCT5, TALDO1, EXOSC7, COPS6, PRDX5, CLIC1, SF3B3, CAD, CPSF7, PLAA, DHX15, PIN4, HSPE1, CTPS1, PRPF19, UBA2, NOTCH2, APOE, OAT, EIF2S1, SUCLG1, CPVL, COPS4, NAA15, RPS8, TPR, HSPA13, PALS2, PHF5A, UCHL5, PSMD2, CYFIP2, RPL10, HRNR, MIF, PDCD6IP, SEC22B, PPP2R2A, UBE2V1, PUS1, XPO5, HDHD3, IARS2, SNX3, PSMD12, DNAJC2, FKBP5, ACTN4, ABHD10, PPIA, ATOX1, USP9X, PC, DFFA, PSAP, H1-10, TBC1D4, CCT3, PGLS, PTK7, SH3GL1, HSPA9, CNOT4, CKB, RAI14, TARDBP, SMC4, TXNDC17, TPP2, MTCH2, HNRNPF, PMPCB, BCCIP, GAPVD1, YWHAH, FKBP8, RPS2, NCOR2, SUCLA2, TXLNA, RBX1, HGS, ACTBL2, ASF1B, PHB1, AMOT, MYL6, WIPF2, ISYNA1, NARS1, DST, IMPDH2, CEP135, SEC23B, ADAR, SPDL1, EIF4A3, ZFR, PSMD10, FLNC, PYCR1, CSNK2A1, RFC2, EIF5, HSP90AA1, IGF2R, ARPIN, ECHS1, LETM1, HSPH1, ATIC, HSP90B1, TSPAN3, CIP2A, CDC5L, RAB5C, GLG1, PSMB2, SUMO4, CFL1, DLG1, FARSB, ERLIN2, ACADSB, POLR1C, HSPA8, RDX, PPA1, RMDN1, SNRPB, USP34, DAAM2, PAK2, UQCRC2, PPAT, ELAC2, SUMO1, PPIL1, CALU, SNAP23, KMT2B, ALDOC, NRF1, PSMC4, HOMER3, QKI, PSMF1, CCT4, AMOTL1, TOLLIP, GSTO1, ATP2A2, ADSL, PRKN, BAG3, CENPV, VIM, ASAH1, ACTA1, DIABLO, TFG, GLRX3, IQGAP1, POLDIP2, RPL7A, SRSF6, PAFAH1B2, PDCD2L, CAPZA1, CHCHD2, YWHAZ, NCAPH, WDR6, COX5B, TIAL1, PFAS, UQCRH, CA2, GMPPB, GPI, DBNL, LDHA, AKR7A2, APEH, RPL39, KRT5, BPNT1, DVL2, CMC2, TUFM, PFN2, HNRNPU, ATP5PB, LARS1, TCEA1, SRRM2, NYNRIN, GPX4, PSMD11, NAA10, SYAP1, UBE2O, EPRS1, RPS6, VAT1, PRDX2, PPFIA1, GLOD4, PGRMC1, EIF4B, BCLAF1, SAE1, HSPA4L, KPNB1, CLNS1A, RTCB, PPP1R9B, SERBP1, UBA3, RPSA, EIF5A, CARHSP1, SCRIB, SPC24, CSK, TAF15, DNAJA1, RFC3, HHLA1, AARS2, NTPCR, ZNF503, NUP214, HS1BP3, SNU13, REXO2, PDIA3, ABRACL, KRT1, TSSC4, OXSR1, SF3B6, CASC3, BICD2, NUBP1, SF3B5, YARS1, PSMC6, HSD17B4, KPNA3, PRKCI, RPS3, WDR26, GBA3, ZYX, ERO1A, NUCB2, JAGN1, TUBAL3, ILF2, TLN1, HSPD1, LMAN1, ANP32E, PDCD5, PAICS, STMN1, DDX17, TKT, PRPS1, GAPDH, MDH2, EDC3, ARHGAP17, RPL12, PTGES3, HDGF, CLIP1, ITGA5, PITPNB, PHAX, MICALL1, RPL13A, GLUD1, TPM3, MTPN, EBP, DEGS1, TXNDC5, RPL5, SNRPD3, LARS2, UBE2S, OXR1, PSMD9, AAGAB, ATP5F1A, ALDH2, GFM2, API5, DYNLL2, MRTO4, EZR, ANKRD17, IARS1, CTSC, CCT6A, FOXK1, USP5, TNPO3, TOR1AIP1, SNRPD2, RCN1, CUL4B, SKA3, RPN2, PNP, SERPINH1, FKBP10, MCM6, LDHB, DIS3, APOB, SUGT1, CIAPIN1, LSM6, LOC102724023, KTN1, SRRT, TRIM33, HIBADH, PDXK, WASF1, DBN1, NHERF1, VKORC1, PSMC1, GRIPAP1, MTA2, RPL37A, KHDRBS1, CTSD, BAIAP2L1, RPL29, TACO1, RBM10, KRT18, AGL, RBM12, SBDS, MTHFD2, CDKN2A, ATXN2L, CSE1L, CLEC16A, DEK, SPCS2, RPS7, DDX1, PRCP, SCO2, NDUFA8, NUP50, BSG, EIF3E, LONP1, CHD4, PRRC1, MAT2A, PKM, RPS10, TXNDC12, LARP1, PSMA4, ALDOA, LAMTOR1, PLRG1, CACYBP, HNRNPA2B1, RPS14, TFAM, SCRN2, PSMD13, RPS25, USP7, UBAP2L, DNASE2, CPSF6, HNRNPA0, SLC4A1AP, BSDC1, SLC16A11, TMX1, CCT7, FEN1, PBK, UCHL1
Column: 41467_2022_32689_MOESM9_ESM.xlsx-fig_5a-C-miniSOG-Gene_Symbol

Genes (433): PPA1, SEPTIN7, RBM12, HSP90B1, RBM26, MRPS16, CYCS, RPL18, CPSF6, TXNDC17, GORASP2, PABPC1, YWHAQ, RPS9, RPL39, PDIA3, COA7, MAD1L1, ABCE1, GLOD4, TKT, SSB, HNRNPA3, PPIA, FLNA, HYOU1, RPL7, NCAPH, RBBP4, RCC2, LOC102724023, RPL19, HNRNPH1, SDF4, SERPINH1, PARK7, PTGES3, SRSF7, NUCLEOLIN, CPVL, FUS, RRBP1, IGF2BP1, RPS23, RPL35, AIMP1, RPS27L, CHERP, PTBP1, NUP50, CYB5A, KPNB1, RPL24, BCLAF1, VDAC2, PRDX4, YWHAG, PCMT1, GSPT1, ACACA, SRRT, RAN, ACBD3, SFPQ, HINT1, HMGB2, HNRNPF, CSE1L, BLVRB, RPL8, DBNL, CHCHD3, TPM3, RCC1, RPS24, FASN, NUCB2, UBA1, FKBP3, RPS13, NME1, EIF5A, RPS2, HMGB3, CCT8, PPM1G, DLD, PDIA6, PC, RPL4, MCCC1, LRPAP1, GIGYF2, RTRAF, RPS15A, DNAJA1, ACLY, CCT6A, HSP90AB1, FSCN1, DHX9, PA2G4, TXN, MRTO4, TXLNA, AARS1, DAZAP1, PLS3, RPL32, TCF7L1, YWHAB, NPM1, CCT3, RPL10A, KHSRP, LMNB1, ALDH2, SRSF2, VARS1, PSMD1, RPS3, STRAP, HSPD1, SNRNP70, SAFB, CPOX, PDIA4, AK2, TPI1, SEC16A, RPS17, ANP32A, KPNA2, CNPY2, ILF3, H2BC21, ATG3, SPTAN1, CTSC, EEF1B2, RCN1, PSMA1, SGTA, DCTN2, HSPA1B, HDLBP, GRPEL1, RHOC, CSTF2, AHSG, LMNB2, ZNF207, KRT5, AHCY, RPL12, CALR, HNRNPM, KRT6B, RPS5, PLIN3, MYPN, ACAT1, PEBP1, HDGF, SEPTIN2, FLNB, RACK1, UBAP2L, GART, RBM4B, FAM50A, SERBP1, EMD, LMNA, AHSA1, ATXN2L, TXLNG, HNRNPD, PDHB, EEF2, EPRS1, TXNDC5, NUCB1, DYNC1H1, C1QBP, COX8A, RPL15, MATR3, ERP44, MTPN, WDR77, KRT14, SRSF6, CTPS1, HPRT1, ACTN4, ENO1, PHGDH, NUTF2, SF3A2, ECHS1, BRD4, GAPDH, GANAB, RANGAP1, RANBP1, RPL7A, LGMN, PAICS, TACO1, RNH1, LAMTOR1, RPL27, HSPA8, FUBP1, PFAS, TARS1, PYCR1, DARS1, RANBP3, UQCRH, ZNF703, PKM, DUT, KRT9, DYNC1I2, SDF2L1, GSTO1, HNRNPH3, ACO2, HDGFL2, SF3B4, RPS27A, SMARCC1, RPL36, RPL26, CKAP4, TUBB, RBM39, RPL31, ALDOA, SLC16A11, XRCC6, RPS12, FKBP10, CAD, TPR, HCFC1, PCCA, PRKCSH, PSMB7, ALB, EEF1G, ELAVL1, SYNCRIP, RPS19, RPL27A, G3BP1, DDX39A, EWSR1, SPTBN1, ARF3, PLIN2, TRIM28, PCBP2, U2AF2, KRT1, PCNA, RBM8A, UQCRC1, DDX17, RPL36AL, MRPL11, CAP1, RPL28, PGM3, HMGB1, EEF1A1, RPL34, PGRMC1, HNRNPA0, CSDE1, HNRNPU, PRPS1, SRSF11, FHL1, RPS18, CCT2, ST13, NUP153, THRAP3, KRT10, BANF1, DNAJC7, RPLP0, PRDX3, SRSF3, SUCLG1, SF3B2, U2AF1, HMGCS1, DEK, NONO, TUBA1B, RBBP7, LUC7L2, PSMD9, RPS6, RPS8, TUFM, CLTC, TLE3, COX5A, RPSA, NASP, SUB1, LDHA, RCN2, PSMA6, HNRNPL, PABPC4, CYB5R3, CBS, PIN4, SND1, RPS10, RPS25, PAM16, EMC8, H2AC20, CAPNS1, CKB, NUP98, ALYREF, PRDX2, CNBP, FKBP4, SF1, FUBP3, PARP1, HAS1, RPS29, PGAM1, PPA2, ACTN1, SRI, PML, GLO1, PCBP1, H1-3, DDX1, MCM6, RPL17, UCHL1, PSMA4, RPL21, ABHD14B, SF3A3, VCP, EIF5, IRF2BP2, PGK1, PDLIM1, CORO1C, CCT7, RPL13, TMPO, SRRM2, AMOT, VIM, STIP1, CA2, NUDC, ATP5F1B, YWHAE, RPL13A, NUP62, SCD, TCP1, CNN3, UBE2T, MDH2, GOLGA3, HNRNPA2B1, IMMT, PAFAH1B2, HNRNPK, GLRX3, ACTB, EEF1D, EIF4A1, KIF5A, HNRNPA1, RPS11, GSTP1, HSPA9, PFN1, TIMCC, LDHB, EZR, P4HB, PDCD6IP, IMPDH2, YBX1, HSP90AA1, SNX2, DBN1, COPS4, CSRP2, SF3B3, MTHFD1, CTTN, HNRNPCL1, NUCKS1, ALDH18A1, RPL6, TXNDC12, HNRNPAB, DIABLO, CALU, ANP32B, NAP1L4, STUB1, PRDX1, ACTBL2, MYL6, CFL1, H2BC18, NME2, CAPRIN1, CCT4, GMPS, HTATSF1
Column: 41467_2022_32689_MOESM9_ESM.xlsx-figS8b-Gene_Symbol

Paper: PMC9392063 (part 7 of 7)
